Paper: PMC4363658 (part 1 of 2)
Source: Rummagene, which extracts columns of genes from supplementary tables. Genes are given as human symbols even where the study used another organism, and not in the table's order.

Column: pone.0119836.s001.xlsx-GENE_LISTS-GENE_SYMBOL
Caption: stage of erythroid development (CD71highCD235a+) with negligible contamination from other lineages (Fig. 1a and **S1 Dataset**)  Gene lists and Tables A-K.Lists of genes up-regulated and down-regulated by each treatment; tables showing the fold changes in expression determined by microarray and derivation of co-annotations with associated gene ontologies.(XLSX)  Click here for additional data file
Genes (1276): AARS1, ABAT, ABCB4, ABCB6, ABCB7, ABCC4, ABCF2, ABCG2, ABI2, ABRAXAS1, ABTB1, ABTB2, ACAP1, ACAP2, ACRBP, ACSF2, ACSL1, ACSM3, ACTA2, ACTG1, ACVR1, ADA, ADAM17, ADAM8, ADAM9, ADD1, ADD3, ADPRM, AFF4, AGA, AGFG1, AGO2, AGO3, AGPAT4, AGTPBP1, AHCYL2, AHRR, AKAP9, AKR1C1, AKR1C3, ALAD, ALAS2, ALDH6A1, ALG13, ALPK1, AMFR, ANAPC16, ANAPC5, ANGEL2, ANK1, ANKIB1, ANKRA2, ANKRD11, ANKRD12, ANKRD18B, ANKRD28, ANKRD33B, ANKRD55, ANKRD9, ANPEP, ANTXR2, ANXA3, ANXA5, AP2A2, AP2B1, APBA2, APBA3, APLP2, APOBEC2, APOBEC3G, APOC1, APOE, APOLD1, AQP1, ARFGEF1, ARG2, ARHGAP5, ARHGEF12, ARHGEF37, ARHGEF7, ARID4A, ARID5B, ARIH1, ARL14EP, ARL8B, ARNT, ART4, ASAH1, ASAP1, ASB1, ASCC1, ASNS, ASPM, ASS1, ASXL1, ATAD2, ATF2, ATF3, ATF5, ATF6, ATF7IP2, ATG14, ATG16L2, ATG2B, ATG4A, ATL2, ATOSA, ATP2B1, ATP2C1, ATP5F1C, ATP6V1C1, ATP7A, ATRX, ATXN3, AXL, B2M, B3GALNT1, B3GNT7, B4GALT3, BACE2, BAZ2A, BAZ2B, BBC3, BBS12, BBS2, BBX, BCAP29, BCL11A, BCL2L11, BCL2L13, BCL2L2, BCL6, BCOR, BDP1, BEX2, BICRAL, BIN2, BIRC3, BKGD, BLTP1, BLTP3B, BMP2K, BMPR2, BRAF, BRD10, BRI3, BRPF3, BRWD1, BRWD3, BSG, BSPRY, BTG1, C10orf88, C12orf76, C16orf95, C17orf75, C1GALT1, C21orf58, C3orf38, C5orf34, C6orf89, C9orf72, CA3, CALCOCO2, CAMLG, CAPS2, CARD16, CARD8, CARS1, CASP4, CBFA2T2, CBLB, CBS, CBX7, CCAR1, CCDC15, CCDC186, CCDC28A, CCDC50, CCDC6, CCDC71L, CCDC88C, CCNB1IP1, CCND2, CCND3, CCNDBP1, CCNG1, CCNG2, CCNI, CCNL2, CD24, CD36, CD44, CD46, CD47, CD55, CD58, CD63, CD69, CD70, CD74, CD83, CD84, CDC14A, CDC34, CDC42, CDC42BPA, CDC42SE2, CDH6, CDK17, CDK19, CDKN1B, CDR2, CDT1, CDV3, CDYL, CEBPB, CEBPG, CELA2B, CENPQ, CEP20, CEP57, CEP70, CERT1, CFLAR, CGRRF1, CHAC1, CHD2, CHI3L1, CHMP4C, CHMP5, CHST11, CHST12, CIP2A, CIRBP, CIRSR, CLCN3, CLCN6, CLDN15, CLEC2B, CLIC4, CLIP4, CLK1, CLK4, CLOCK, CMTM3, CNN3, CNNM2, CNTLN, COA1, COBLL1, COCH, COG3, COG5, COMT, COPB1, COQ10B, COX17, COX7A2L, CPA3, CPEB2, CPED1, CPT1A, CR1, CR1L, CRACD, CRB1, CRBN, CREB1, CREBBP, CREBRF, CSF2RB, CSGALNACT1, CSGALNACT2, CSNK2A2, CSRNP2, CSTA, CTBS, CTH, CTSB, CTSE, CTSZ, CUL4B, CXCL10, CXCL8, CXCR4, CYB5R1, CYBRD1, CYLD, CYTH2, CYTH3, DBI, DCAF10, DCP1B, DCP2, DCTN4, DCUN1D1, DCUN1D4, DDB2, DDIT3, DDIT4, DDX59, DDX6, DDX60, DENND4C, DEPDC1, DGAT1, DGKA, DHPS, DHRS7, DHX40, DHX9, DIP2A, DLD, DMAC2L, DMXL1, DNAJA4, DNAJB14, DNAJB9, DNAJC1, DNAJC27, DNAJC4, DNASE1L1, DOCK11, DOCK8, DPY19L4, DPYD, DRAM2, DSG2, DTWD1, DYNC1H1, DZIP3, ECPAS, ECT2, EEIG1, EFHC1, EGFR, EHBP1L1, EIF1, EIF1B, EIF2A, EIF2AK2, ELMO1, EMB, EME1, ENDOD1, ENPP4, ENTPD5, EP300, EPB41L4A, EPG5, EPOR, EPRS1, EPS8, EPSTI1, ERAP1, ERAP2, ERBIN, ERMP1, ETFDH, EVA1C, EVI2B, EXOC1, EZH1, F11R, FAF1, FAM107B, FAM110A, FAM131A, FAM135A, FAM13A, FAM174A, FAM20B, FAM24B, FAM53B, FAM76B, FAN1, FAR1, FAS, FAXDC2, FBRSL1, FBXL20, FBXL4, FBXO30, FBXO42, FBXO9, FCHO2, FDFT1, FGD4, FGFR1OP2, FHDC1, FHIP2A, FKBP1B, FLCN, FLNA, FLNB, FNBP1, FNBP1L, FNBP4, FNIP1, FOXN3, FOXO1, FOXO3, FRY, FTH1, FUT1, FXR1, FYN, FYRD1, G2E3, GAB2, GABARAPL1, GAD1, GALNT1, GALNT5, GARRE1, GAS2L3, GATAD1, GCH1, GCLM, GCNA, GDF11, GDF15, GDI1, GDPD1, GDPD5, GFOD1, GFPT1, GGPS1, GINM1, GK, GKAP1, GLMP, GLUL, GNA13, GNAI1, GOLGA2, GOLGA8A, GOPC, GPATCH2L, GPCPD1, GPSM2, GPT2, GRAP2, GRB10, GRHL1, GSAP, GSDMB, GSR, GUSB, GYPC, GYPE, GZF1, H1-0, H1-5, H2AC14, H2AC25, H2AC6, HAGH, HAUS6, HDAC5, HDAC6, HEATR5A, HECA, HECTD1, HECTD4, HERC4, HERC5, HERC6, HERPUD1, HERPUD2, HINT3, HIPK2, HIVEP2, HLA-A, HLA-B, HLA-C, HLA-DMA, HLA-DPA1, HLA-E, HLA-F, HLA-G, HMBOX1, HMGCR, HMGCS1, HMOX1, HNRNPA1, HNRNPD, HNRNPLL, HNRNPU, HOOK3, HP1BP3, HSD17B11, HSD17B4, HSD17B6, HSPA13, HSPA6, IDH1, IER3, IFI16, IFI27, IFI35, IFI44, IFI44L, IFI6, IFIH1, IFIT1, IFIT2, IFIT3, IFIT5, IFITM1, IFRD1, IGBP1, IGF1R, IGIP, IGSF3, IL15RA, IL1B, IL1R1, IL2RG, IL33R, IL6ST, IL7R, INO80D, INPP5D, INSIG1, INSR, INTS10, IP6K2, IRAG2, IRAK2, IRF1, IRF2BP2, IRF2BPL, IRF6, IRF7, IRF9, IRS2, ISG15, ITCH, ITGA2B, ITGB1, ITPR1, JADE1, JAK2, JAZF1, JMJD1C, JMY, KAT2B, KAT8, KBTBD2, KCMF1, KCNE3, KCNK1, KCNN4, KCTD18, KDM3A, KDM4C, KDM5B, KDM6A, KDM7A, KHNYN, KICS2, KIFAP3, KIZ, KLC3, KLF11, KLF3, KLF6, KLF9, KLHDC2, KLHDC8A, KLHDC8B, KLHL12, KLHL24, KLHL28, KLHL5, KLHL6, KMT2A, KMT2C, KMT5B, KRCC1, KREMEN1, KSR1, KYNU, LACTB, LAMP2, LAMP3, LANCL3, LARP1B, LARS1, LCOR, LCORL, LETMD1, LGALS8, LGALSL, LGR4, LIPT1, LMO4, LNPK, LONP1, LONRF1, LPXN, LRATD2, LRIF1, LRP10, LRRC37B, LRRC75A, LRRC8D, LRRFIP2, LY9, LYL1, LYST, MACO1, MAFB, MAFF, MAFG, MAN1A1, MAN2A2, MAP3K2, MAP3K8, MAP4, MAP4K4, MAP4K5, MAPK1, MAPK14, MAPK8IP3, MARCHF3, MARCHF6, MARCHF8, MARK3, MAVS, MBD5, MBD6, MBNL2, MBNL3, MBOAT2, MBP, MCAM, MCEMP1, MCTP1, MCTP2, MED13L, MEF2A, MEF2C, MEGF9, METTL25B, MFHAS1, MFSD11, MGAT4A, MIB1, MICA, MICALL1, MICB, MIMS2, MITD1, MKI67, MKRN1, MND1, MOB3A, MORC3, MOSMO, MOSPD2, MPHOSPH9, MR1, MSMO1, MST1, MTHFD2, MTHFR, MTMR3, MTSS1, MXI1, MYEF2, MYO1D, MYO9A, MZT1, N4BP2L1, N4BP2L2, NAPB, NAPEPLD, NATD1, NBAS, NBPF1, NBR1, NCOA3, NCOA7, NDUFS4, NEDD1, NEDD4L, NEK2, NEK7, NEMP1, NEURL1B, NFAT5, NFATC2, NFE2L2, NFE2L3, NFIA, NFKB1, NFKBIA, NFKBIB, NFKBIE, NFKBIZ, NHLRC3, NIBAN1, NINJ1, NIPBL, NIT2, NKTR, NLK, NLRC5, NMD3, NME3, NMRK1, NNT, NOA1, NONO, NPHP3, NPRL3, NR1D2, NR2C1, NR2C2, NR3C1, NR4A2, NRDC, NRIP1, NSD3, NT5M, NUB1, NUDT21, NUDT4, NUMA1, NUP153, NUP58, NXT2, NYNRIN, OARD1, OAS3, ODF2, OGA, OGFRL1, OGT, OPTN, OR7D2, ORMDL1, OSBPL1A, OSBPL6, OSBPL8, OSER1, OSTM1, OTUD1, OXR1, P3H2, PAAF1, PABIR2, PABPC1L, PACSIN2, PAFAH1B1, PAN2, PANK3, PAPOLA, PAQR8, PARP12, PARP6, PARP9, PATL1, PBX2, PCGF1, PCGF5, PCK2, PCM1, PCMTD1, PCNP, PCYOX1L, PDE4DIP, PDIK1L, PDLIM5, PDZK1IP1, PEAR1, PECAM1, PELI1, PELI2, PF4, PGAP6, PGM2L1, PHC3, PHF1, PHF21A, PHF3, PHGDH, PHIP, PHKB, PIK3C2A, PIKFYVE, PIP4K2A, PIP4P2, PIP5K1B, PLA2G6, PLAC8, PLAG1, PLD1, PLEK, PLEKHM2, PLPP1, PLSCR1, PLSCR4, PMAIP1, PMM1, PNISR, POC5, POLH, POLR1D, POLR3C, PPA2, PPARA, PPBP, PPCDC, PPFIBP1, PPM1A, PPP1R15A, PPP1R15B, PPP1R2, PPP2R2D, PPP3CC, PRCP, PRIMPOL, PRKAB2, PRKAR1A, PRKD3, PRKG1, PRPSAP1, PSAT1, PSMB10, PSMB9, PSMG4, PSPC1, PSPH, PSRC1, PTAR1, PTEN, PTGS1, PTPDC1, PTPN2, PTPN4, PTPRC, PTTG1IP, PWWP2A, PXK, QKI, R3HDM2, RAB11FIP3, RAB12, RAB18, RAB27A, RAB27B, RAB38, RAB39B, RAB3GAP1, RAB3IP, RAB6B, RAB8B, RABGAP1, RABGAP1L, RALGDS, RAP1GAP, RAPGEF2, RAPH1, RASD1, RB1CC1, RBCK1, RBM33, RBM39, RBM4, RBMX2, RC3H2, RCL1, RCOR3, RCSD1, RETREG2, RFFL, RFNG, RFX3, RFX7, RGCC, RGL2, RGS10, RGS16, RGS3, RHBDD1, RHEBL1, RHOT1, RICTOR, RIGI, RIMKLB, RIOK3, RIPOR2, RIPOR3, RIT1, RMND5A, RNF114, RNF115, RNF123, RNF135, RNF170, RNF182, RNF187, RNF213, RNF217, RNPC3, RORA, RPS6KA5, RPS6KC1, RPS7, RRAD, RRAGC, RRAGD, RSAD2, RSF1, RSRP1, RTCA, RTN1, RTN4, RUNDC3A, RWDD3, RXRA, RYR3, SACK1A, SAMD9, SAMD9L, SARNP, SAT1, SCLT1, SCYL2, SDE2, SDHAF4, SDSL, SEC14L1, SEC14L4, SEC24A, SEC24B, SEC24D, SECISBP2, SECISBP2L, SEL1L, SEL1L3, SELENOP, SENP6, SENP7, SEPSECS, SERINC1, SERPINB1, SERPINE2, SESN2, SESN3, SETD2, SETDB2, SFPQ, SFR1, SGPP1, SGTB, SH2B3, SH3BP5, SH3GLB1, SHB, SIAH1, SIK2, SIK3, SIRT3, SLC11A2, SLC12A6, SLC12A7, SLC14A1, SLC16A9, SLC1A4, SLC1A5, SLC22A16, SLC22A23, SLC22A4, SLC22A5, SLC25A36, SLC25A37, SLC25A38, SLC2A1, SLC2A3, SLC2A4RG, SLC30A1, SLC33A1, SLC35A5, SLC35D2, SLC35E2B, SLC38A1, SLC38A2, SLC3A2, SLC44A2, SLC4A1, SLC66A2, SLC7A1, SLC7A11, SLC9D1, SLF2, SMAD2, SMAD3, SMAP1, SMC6, SMCHD1, SMIM24, SMIM3, SMIM5, SMIM7, SNTB1, SNX10, SNX16, SNX2, SNX24, SNX5, SOCS7, SORBS1, SOS1, SOS2, SOX6, SP100, SPAG9, SPG11, SPSB2, SPSB3, SQLE, SQOR, SQSTM1, SRGAP2, SRSF11, SRSF3, SRSF7, SRXN1, SS18, SSBP2, SSX2IP, ST6GALNAC4, STAG2, STAP1, STARD4, STAT1, STK11, STK17A, STK24, STK4, STRN, STRN3, STX2, SUB1, SWT1, SYF2, SYNJ1, SYNJ2, SYTL1, TAB2, TAB3, TADA2B, TAF1, TAF15, TANK, TAP1, TAPBP, TAPT1, TASOR, TAX1BP1, TBC1D12, TBC1D15, TBC1D17, TBC1D5, TBL1XR1, TCAIM, TCEA1, TCERG1, TCF12, TCP11L1, TDRD7, TES, TESK2, TESMIN, TESPA1, TFPI, TFR2, TFRC, TGIF1, TGM2, THAP6, THBS1, TIAL1, TIFA, TIMP1, TIPE1, TJP2, TM2D1, TM6SF1, TMEM106B, TMEM116, TMEM120B, TMEM140, TMEM158, TMEM18, TMEM187, TMEM220, TMEM260, TMEM263, TMEM267, TMEM41B, TMEM59, TMEM65, TMEM87B, TMF1, TNFAIP3, TNFAIP8, TNFRSF10B, TNFRSF1A, TNFSF13B, TNK2, TNS1, TOP2A, TOP6BL, TOX4, TP53INP1, TPM4, TPP1, TRA2A, TRAF3, TRAPPC10, TRIB3, TRIM22, TRIM23, TRIM24, TRIM29, TRIM33, TRIM4, TRIM59, TRIM73, TRIOBP, TRIP11, TRIP4, TRIQK, TRPC1, TRPM7, TSC22D3, TSLIG2, TSLIG3C, TSPAN31, TSPAN5, TSPO2, TTBK2, TTC13, TTC14, TTC17, TTC7B, TTC9C, TUBAL3, TUBB1, TUBE1, TUBG2, TUBGCP3, TUFT1, TXNIP, U2AF1L4, UBALD2, UBE2B, UBE2H, UBQLN1, UBR2, UBXN6, UGCG, ULK1, UNC5CL, USP12, USP18, USP30, USP32, USP34, USP4, USP44, USP47, USP48, UVSSA, VAMP2, VCF1, VEGFA, VIM, VIRMA, VPS13A, VPS13B, VPS13C, VPS13D, VPS26B, VPS37A, VPS50, VWA5A, WAC, WARS1, WASHC4, WDFY1, WDR11, WDR41, WDR45, WDR59, WIPF1, WIPI1, WNK1, WNK3, WRNIP1, WSB1, WWC3, XAF1, XBP1, XIAP, XPO1, XPOT, XRCC1, XRN1, YARS1, YIPF4, YIPF5, YIPF6, YPEL2, YPEL3, YPEL5, YRDC, YTHDC1, YTHDC2, ZBED6, ZBTB16, ZBTB20, ZBTB21, ZBTB4, ZBTB41, ZC3H6, ZC3H8, ZCCHC7, ZDHHC14, ZEB1, ZER1, ZFAND1, ZFAND3, ZFAND5, ZFP36, ZFYVE1, ZMYM2, ZMYM5, ZMYM6, ZNF207, ZNF211, ZNF22, ZNF226, ZNF23, ZNF236, ZNF25, ZNF273, ZNF277, ZNF280D, ZNF302, ZNF331, ZNF33B, ZNF354A, ZNF419, ZNF43, ZNF449, ZNF451, ZNF493, ZNF529, ZNF558, ZNF561, ZNF581, ZNF585A, ZNF609, ZNF638, ZNF738, ZNF83, ZRANB1, ZSCAN30, ZXDC

Column: pone.0119836.s001.xlsx-GENE_LISTS-GENE_SYMBOL_1
Genes (1416): AARS2, ABCD3, ABCE1, ABCF1, ABCF2, ABHD17B, ABHD2, ACAD9, ACADSB, ACOT7, ACSL4, ACTL6A, ACTR2, ACTR3, ADAT2, ADAT3, ADGRA3, ADH5, ADI1, ADNP, ADSL, AFG2A, AFG2B, AGK, AGPAT5, AGPS, AHSA1, AIMP1, AK2, AKAP1, AKR1B1, AKR7A2, AKR7A3, AKT1, ALDH18A1, ALG1, ALG14, ALG5, ALG8, ALKBH8, ALS2, ALYREF, AMD1, ANAPC13, ANAPC15, ANKRD16, ANKRD28, ANP32A, ANXA2, AP1G1, AP2A1, AP3B1, AP3M1, API5, APOBEC3B, APOL4, APOO, APRT, APTX, ARF3, ARGLU1, ARHGAP22, ARHGEF6, ARID1B, ARIH2, ARLN, ARMC8, ARNT, ARPC5, ARRDC4, ARSB, ASF1B, ASL, ATAD3A, ATG4C, ATIC, ATM, ATOX1, ATP13A3, ATP5IF1, ATP5MC1, ATP5MC3, ATP5MF, ATP5MK, ATP5PF, ATP7B, ATP8B1, ATPAF2, ATPSCKMT, ATR, AURKB, AZU1, B3GALNT1, B3GALT6, BAG1, BAG2, BAG3, BAG4, BANF1, BCAP31, BCCIP, BCL7C, BCLAF1, BCS1L, BDH1, BEND3, BEX1, BEX3, BICD2, BID, BIRC5, BMS1, BOLA3, BOP1, BPNT1, BPNT2, BRD3OS, BRI3BP, BRIX1, BUD23, BYSL, BZW1, BZW2, C11orf24, C11orf96, C12orf43, C14orf119, C19orf25, C1GALT1C1, C1QBP, C1orf216, C8orf33, CACYBP, CAD, CALB1, CALHM6, CAND1, CARD16, CARS2, CASP2, CASP6, CAST, CBR1, CBX2, CBX6, CC2D2B, CCAR2, CCDC124, CCDC137, CCDC50, CCDC68, CCDC85B, CCDC86, CCNJ, CCT3, CCT5, CCT6A, CCT7, CD320, CD36, CD47, CD81, CDC123, CDC25A, CDC45, CDC6, CDCA7, CDH1, CDK12, CDK2, CDK2AP1, CDK4, CDK6, CEACAM6, CEACAM8, CENPO, CENPU, CENPV, CENPW, CERS6, CETN2, CFAP298, CFDP1, CFL1, CFL2, CHAC2, CHAF1B, CHAMP1, CHCHD1, CHCHD10, CHCHD4, CHCHD7, CHD1L, CHD7, CHEK1, CHERP, CHML, CHMP6, CHORDC1, CIAPIN1, CIB1, CIBAR1, CISD1, CISD3, CLN6, CLP1, CMBL, CMSS1, CNOT7, CNOT9, CNP, COA1, COA3, COA4, COA6, COA7, COA8, COASY, COCH, COLGALT1, COPRS, COPS6, COQ2, COQ3, COX14, COX16, COX4I1, COX5A, COX5B, COX7B, COXFA4, CPSF6, CPT1A, CPVL, CRACR2A, CRLS1, CROT, CRYZ, CSE1L, CSNK1A1, CSRP1, CST3, CST7, CSTF1, CSTF2, CSTF3, CTPS1, CTSC, CUL4A, CUTA, CXADR, CYB5B, CYB5D1, CYCS, CYTL1, DAD1, DARS2, DBI, DBNL, DBR1, DCAF13, DCAF4, DCAF7, DCPS, DCTPP1, DCUN1D5, DDIAS, DDX1, DDX18, DDX19A, DDX28, DDX46, DDX47, DDX55, DDX56, DEF8, DEFA4, DENR, DESI2, DFFA, DFFB, DHFR, DHFR2, DHX15, DHX33, DHX36, DHX57, DIP2B, DLAT, DLC1, DLST, DMAC1, DNAJA1, DNAJC10, DNAJC15, DNAJC17, DNAJC7, DNAJC8, DNPH1, DOLK, DPCD, DPH2, DPP3, DPY19L1, DPYSL2, DRG1, DSCC1, DSTYK, DTD1, DTL, DTYMK, DUS2, DUSP14, DUSP6, DUT, DYNC2I2, DYNLL1, DYRK2, EAF2, EARS2, EBNA1BP2, EBP, ECE2, ECHDC1, ECHS1, EEF2K, EEF2KMT, EFTUD2, EGR1, EHD4, EI24, EIF1AX, EIF2B3, EIF2S1, EIF3B, EIF4A3, EIF5A, EIF5B, EIF6, ELANE, ELAVL1, ELP5, EMC1, EMC8, EMD, EMG1, EML4, EMP3, ENDOG, ENG, ENO1, ENOPH1, ENSA, ENTPD7, ENY2, EPC1, EPRS1, EPSTI1, ERCC1, ERCC6L, ERH, ERVK3-1, ESCO2, ESD, ESF1, ETF1, EWSR1, EXOSC2, EXOSC3, EXOSC4, EXTL2, EZH1, FAABTP, FAAP100, FABP5, FAHD2A, FAIM, FAM117B, FAM124B, FAM162A, FAM217B, FAM32A, FAM8A1, FANCI, FANCL, FARSA, FARSB, FASN, FASTKD1, FASTKD2, FASTKD3, FASTKD5, FBL, FBXL20, FBXO45, FBXO9, FBXW9, FEN1, FERRY3, FIBP, FKBP11, FKBP1A, FKBP4, FLAD1, FLCN, FLVCR1, FOXO1, FOXRED1, FOXRED2, FPGS, FTSJ1, FTSJ3, FUCA2, FUS, FXN, FZD3, G3BP1, G3BP2, G6PC3, GAL, GALE, GALNT6, GAR1, GART, GATAD2A, GCLM, GCN1, GCSH, GEMIN4, GEMIN5, GEMIN6, GEMIN7, GFM1, GGA2, GINS1, GINS2, GINS3, GINS4, GLRX2, GLT8D1, GMFB, GMNN, GNA11, GNAI3, GNAS, GNB4, GNL2, GNL3L, GNPNAT1, GOLGA4, GOLIM4, GOLM1, GORASP2, GOT2, GPAA1, GPATCH4, GPI, GRPEL1, GRSF1, GRWD1, GSPT1, GSTA4, GTF2H2, GTF2H3, GTF3A, GTF3C4, GTF3C6, GTPBP4, GUF1, H2AZ2, HACD3, HAT1, HAUS5, HAUS7, HDAC8, HDDC2, HEATR3, HELLS, HEPACAM2, HGH1, HIBCH, HILPDA, HINT3, HIVEP3, HK2, HMGB3, HMGN1, HMGN3, HMGN5, HMOX2, HNRNPA0, HNRNPA2B1, HNRNPA3, HNRNPAB, HNRNPD, HNRNPDL, HNRNPL, HNRNPM, HNRNPR, HNRNPU, HOOK1, HP1BP3, HPDL, HPF1, HSBP1, HSD17B1, HSD17B10, HSP90AA1, HSP90AB1, HSPA14, HSPA2, HSPA4, HSPA4L, HSPA5, HSPB1, HSPBP1, HSPE1, HSPH1, HYCC1, IBA57, ICAM2, ICMT, IDH2, IDH3A, IFI30, IFT25, IGFBP7, IKZF1, IL18, IL7, ILF3, IMMP1L, IMP3, IMP4, ING3, INIP, INTS5, INTS9, IPO4, IPO7, IQGAP1, ISG20L2, ISOC1, ISYNA1, ITGAE, ITGB1BP1, ITM2A, ITPA, IVD, JKAMP, KANK1, KBTBD8, KDELR2, KDM2B, KDM3B, KHSRP, KIAA1671, KIF3B, KLF10, KLHL24, KNOP1, KPNA1, KPNA3, KYNU, L3MBTL2, LANCL2, LAP3, LARS2, LAS1L, LBH, LCP1, LDHA, LDLRAP1, LETM1, LGALS3, LHFPL2, LINS1, LMBR1, LMNB1, LMNB2, LONP2, LPCAT3, LPGAT1, LRIG2, LRP8, LRPAP1, LRPPRC, LRRC59, LRRFIP1, LSG1, LSM3, LSM5, LSM6, LSM7, LTV1, LUC7L2, LUZP1, LYAR, LYN, LYPLA2, LYRM4, LYRM7, LYSET, MACROH2A1, MAD2L1, MAGED1, MAGOH, MAGOHB, MAK16, MALSU1, MANEA, MAP3K7, MAP7, MAPKAP1, MAPKAPK3, MARCKSL1, MARK3, MARS2, MARVELD1, MATR3, MAVS, MBD3, MCAM, MCAT, MCCC2, MCM10, MCM2, MCM3, MCM4, MCM5, MCM6, MCM7, MCM9, MCMBP, MCPH1, MCRIP2, MCTS1, MDM4, MECR, MED13L, MED20, MED24, MED31, MED4, MESD, MEST, METTL1, METTL13, METTL16, METTL21A, METTL25, METTL8, MFAP3, MFNG, MGLL, MGST1, MGST2, MICOS10, MICOS13, MIEF1, MIF, MIMS1, MINDY1, MIPEP, MIS18A, MIX23, MKKS, MLEC, MLLT3, MMACHC, MNS1, MON1A, MORN2, MPHOSPH6, MPO, MPZL1, MREG, MRM2, MRM3, MRPL11, MRPL12, MRPL14, MRPL15, MRPL17, MRPL18, MRPL19, MRPL20, MRPL22, MRPL23, MRPL24, MRPL27, MRPL3, MRPL35, MRPL39, MRPL4, MRPL40, MRPL41, MRPL42, MRPL46, MRPL47, MRPL50, MRPL51, MRPS11, MRPS12, MRPS14, MRPS15, MRPS17, MRPS18A, MRPS23, MRPS25, MRPS26, MRPS28, MRPS34, MRPS7, MRS2, MRTO4, MSH2, MSH6, MSI2, MSTO1, MT-ND6, MTCH2, MTFMT, MTFP1, MTFR2, MTHFD1, MTHFD2L, MTMR1, MTMR2, MTREX, MTRR, MTURN, MUC1, MYBBP1A, MYDGF, MYLIP, MYO1C, N4BP2L1, NAA15, NAA20, NAA38, NAA40, NAA50, NAGA, NANP, NANS, NAP1L1, NARS2, NASP, NAT1, NAT10, NAXE, NBL1, NBN, NCBP2, NCLN, NCOA5, NCR3LG1, NCS1, NDC1, NDUFA1, NDUFA13, NDUFA3, NDUFA6, NDUFA7, NDUFA9, NDUFAB1, NDUFAF1, NDUFAF4, NDUFAF8, NDUFB1, NDUFB2, NDUFB3, NDUFB7, NDUFB8, NDUFS1, NDUFS5, NDUFS6, NDUFS7, NEDD8, NELFCD, NF2, NFATC2IP, NFIA, NFKB1, NFS1, NHP2, NIFK, NIP7, NIPA2, NIT2, NKRF, NLN, NME1, NMRAL1, NMU, NOC2L, NOC3L, NOL10, NOL11, NOL12, NOL6, NOL9, NOLC1, NOM1, NOP10, NOP16, NOP2, NOP58, NPHP3, NR2C1, NRARP, NRAS, NREP, NSFL1C, NSMAF, NSUN2, NT5DC2, NTHL1, NTMT1, NUB1, NUCLEOLIN, NUDC, NUDT1, NUDT15, NUDT5, NUFIP1, NUP107, NUP160, NUP35, NUP62, NUP85, NUP98, NUS1, NXT1, NXT2, OBI1, ODC1, OGFOD1, OGFOD3, OPA1, OPA3, OTUD6B, OXCT1, PA2G4, PAFAH1B3, PAICS, PAIP1, PAK1, PAK1IP1, PANK1, PANK2, PAPOLA, PARK7, PARL, PARP1, PASK, PAWR, PBDC1, PCBD1, PCID2, PCSK7, PDCD11, PDCD6, PDE12, PDHA1, PDIA3, PDIA4, PDIA6, PDK3, PDRG1, PDSS1, PEBP1, PECR, PES1, PET117, PFAS, PFN1, PGAM1, PGAP4, PGF, PGM2, PGRMC1, PHB1, PHTF1, PIGU, PIGW, PIGX, PIK3R3, PKIA, PLD6, PLEKHA2, PLXND1, PM20D2, PMM2, PMPCA, PNN, PNO1, PNPO, PNPT1, POGK, POGLUT3, POLA1, POLA2, POLD1, POLD2, POLDIP2, POLE2, POLE3, POLE4, POLR1A, POLR1B, POLR1C, POLR1E, POLR1F, POLR1G, POLR2D, POLR2E, POLR2F, POLR2K, POLR2L, POLR3B, POLR3E, POLR3G, POLR3H, POLR3K, POP1, POP5, POP7, PPAT, PPIB, PPID, PPIH, PPIL1, PPM1H, PPM1K, PPP1R14B, PPP4R3B, PPRC1, PRADC1, PRDX4, PRELID1, PRKDC, PRMT1, PRMT2IP, PRMT5, PRMT6, PRMT7, PRORP, PROSER2, PRP4K, PRPF19, PRPF31, PRPF38A, PRPF4, PRPF40A, PRPS1, PRXL2B, PSMA2, PSMA3, PSMB2, PSMB3, PSMB4, PSMC2, PSMC3, PSMC5, PSMD1, PSMD11, PSMD12, PSMD14, PSMD9, PSME2, PSME3, PSMG4, PTRH1, PTRH2, PUDP, PUF60, PUM3, PURB, PUS1, PUS7, PWP2, PYCR3, PYM1, QDPR, QRSL1, QTRT1, QTRT2, R3HCC1, RAB29, RAB8A, RABEPK, RAD1, RAD18, RAD51C, RAE1, RAN, RANBP1, RAPGEF2, RBBP4, RBFA, RBFOX2, RBM12, RBM14, RBM15B, RBM28, RBM4, RBM8A, RCC1, RDH10, RDH13, REPIN1, REPS2, REX1BD, RFC2, RFC3, RFWD3, RIOK1, RIOX1, RIOX2, RIPOR2, RITA1, RNASE2, RNASE3, RNASEH2A, RNASEH2B, RNF10, RNF149, RNGTT, ROMO1, RPL22L1, RPL23, RPL37A, RPN2, RPP14, RPP40, RPUSD2, RRP1, RRP12, RRP15, RRP1B, RRP36, RRP7A, RRP9, RRS1, RSU1, RTN4IP1, RUNX3, RUVBL1, RUVBL2, RYR3, S100A4, S100A6, SAAL1, SACS, SAE1, SAMHD1, SAXO6, SCAF11, SCAMP3, SCARB1, SCD, SCFD2, SCO1, SCO2, SDAD1, SDC4, SDF2L1, SDHAF3, SEC22C, SEH1L, SELENOW, SEPHS1, SEPTIN11, SERBP1, SERINC5, SETD9, SETMAR, SF3A3, SF3B3, SF3B4, SF3B5, SFPQ, SFXN1, SFXN2, SFXN4, SGO1, SHLD2, SHMT1, SHQ1, SIAE, SIGMAR1, SIRAL1, SIVA1, SKA3, SKIC8, SKP1, SKP2, SLC10A4, SLC16A1, SLC16A10, SLC19A1, SLC25A10, SLC25A12, SLC25A13, SLC25A15, SLC25A19, SLC25A32, SLC25A4, SLC26A2, SLC29A1, SLC30A9, SLC31A1, SLC35A4, SLC35B4, SLC39A14, SLC39A8, SLC40A1, SLC43A3, SLC52A2, SLC5A3, SLC5A6, SLC61A1, SLFN11, SLIRP, SMARCC1, SMARCE1, SMC4, SMIM12, SMIM15, SMIM7, SMS, SMYD2, SMYD5, SNAPC5, SNCA, SNF8, SNIP1, SNRNP200, SNRNP25, SNRNP40, SNRNP70, SNRPA1, SNRPB, SNRPC, SNRPD1, SNRPD3, SNRPE, SNRPF, SNRPG, SNU13, SOAT1, SORD, SPDL1, SPICE1, SPN, SPTSSA, SRFBP1, SRM, SRPK1, SRPRB, SRRD, SRRT, SRSF1, SRSF10, SRSF11, SRSF2, SRSF3, SRSF6, SRSF7, SSB, SSBP3, SSR3, STARD7, STIP1, STMN1, STON2, STRBP, STX16, SUB1, SUGT1, SUPT16H, SURF4, SURF6, SUV39H1, SUV39H2, SUZ12, SYK, SYNC, SYNCRIP, SYS1, SZRD1, TAB3, TACC1, TACO1, TAF13, TAF15, TAF5L, TAGLN2, TARDBP, TATDN2, TBC1D7, TCEAL9, TCOF1, TFAM, TFB1M, TFB2M, TFDP2, TGFBRAP1, TGIF1, TGIF2, THOC6, THOP1, THUMPD2, TIMCC, TIMM10, TIMM13, TIMM17A, TIMM21, TIMM22, TIMM23, TIMM50, TIMM8A, TIMM8B, TIMP3, TIPIN, TM7SF2, TMED2, TMED4, TMED8, TMEM109, TMEM11, TMEM126A, TMEM147, TMEM14A, TMEM14B, TMEM160, TMEM167A, TMEM177, TMEM186, TMEM201, TMEM248, TMEM250, TMEM33, TMEM50A, TMEM64, TMEM68, TMEM70, TMEM97, TMEM98, TMIGD2, TMT1A, TMTC4, TMX1, TOMM22, TOMM40, TOMM40L, TOMM5, TOR1AIP2, TPD52, TPI1, TPMT, TPRKB, TRA2B, TRAF3, TRAP1, TRAPPC2L, TRIAP1, TRIM14, TRIM29, TRIM32, TRIP13, TRIT1, TRMT1, TRMT10C, TRMT2B, TRMT5, TRMT6, TRMT61B, TRMU, TRNT1, TRUB2, TSEN2, TSFM, TSLIG3A, TSLIG3B, TSN, TSPAN3, TSPO, TSR1, TTBK2, TTC1, TTC4, TTC5, TTI1, TTLL12, TUBB2B, TUBB4B, TUBB6, TUFM, TUSC2, TXNDC17, U2AF2, U2SURP, UAP1, UBA1, UBA2, UBA5, UBAP2, UBAP2L, UBE2G2, UBE2L3, UBE2N, UBE2NL, UBE3B, UBL5, UBQLN4, UCHL3, UCHL5, UFD1, UHRF1, UMPS, UNG, UNK, UQCC2, UQCC4, UQCR10, UQCR11, UQCRC1, UQCRQ, URB1, URB2, URI1, USP34, USP36, USP46, UTP11, UTP15, UTP20, UTP25, UTP4, VARS1, VCP, VDAC1, VIRMA, VKORC1, VMA21, VPS18, VPS25, VPS37B, VRK1, VWA8, WBP11, WDR12, WDR18, WDR3, WDR35, WDR36, WDR4, WDR43, WDR46, WDR73, WDR74, WDR77, WDR89, WNK1, XPO5, XRCC2, XRCC5, XRCC6, YDJC, YIF1B, YTHDF2, YWHAB, ZBED1, ZBTB24, ZBTB9, ZC3H11A, ZC3H7B, ZC3HAV1, ZC3HAV1L, ZCCHC17, ZDHHC16, ZKSCAN1, ZMPSTE24, ZMYND19, ZMYND8, ZNF160, ZNF195, ZNF200, ZNF202, ZNF207, ZNF264, ZNF326, ZNF44, ZNF443, ZNF445, ZNF451, ZNF511, ZNF512, ZNF544, ZNF587B, ZNF593, ZNF611, ZNF614, ZNF623, ZNF652, ZNF670, ZNF721, ZNF814, ZNRD2, ZNRF3, ZRANB2, ZSCAN5A, ZWILCH
